Gene lists read by software from the paper's tables and supplementary files (Rummagene). Names were converted to human gene symbols, whatever the organism studied; row order is not kept.

Genes (29): SMARCA4, MGAT5, DNAAF9, PIP4P2, PTPN12, MTMR4, ADRA1A, ADGRA3, XBP1, ATP2C1, MCC, VLDLR, SPRED1, GK, TMEM165, SCN9A, FAM222B, FANCC, RCN2, CNTFR, CLCN5, NOTUM, TIAM1, ADSS2, ATP2B2, TPRG1, LONP2, LRP10, ZNF292
Column: mmr-15-03-1051.nxml--Gene
Caption: DEMs. The miRNA-gene regulation network is presented in Fig. 3. Furthermore, 52 miRNA-gene pairs (**Table II**)  A total of 52 miRNA-gene pairs presenting opposite trends in the alterations of miRNA and gene expression values in intrahepatic cholangiocarcinoma samples compared with those in healthy liver tissuesADRA1AMGAT5TPRG1SCN9ALRP10LONP2ADSSTIAM1CLCN5GKCNTFRPTPN12TMEM165MCCMTMR4ZNF292SPRED1C20orf194GPR125TMEM55AATP2B2VLDLRSMARCA4FAM222BRCN2ATP2C1FANCCNOTUMXBP1

Paper: PMC5367350
